Paper: PMC2705704
Source: Rummagene, which extracts columns of genes from supplementary tables. Genes are given as human symbols even where the study used another organism, and not in the table's order.

Column: 11060_2009_Article_9919.nxml--Symbol
Caption: CD133− GBM daughter cells. The top 15 genes in molecular changes were presented (Table **2**)  Top 15 gene changes in CD133− GBM daughter cells compared to CD133+ GBM daughter cells sorted from the same CD133+ GBM sphere culturesIBSPCHI3L1TDO2FN1CA12HSD11B1SLC7A8STON2PLXNA4CAMK2N1ANTXR1GDF15MMP14EMILIN1TFPIPROM1GRIA4MYCNPAWRKSP37SDK2FRZBCYFIP2MOXD1CFHALCAMLMCD1SCRG1MYBCHRNA5HMGCS1MRPL30MRTO4CEBPZRELAEDN3GNL3LAP1S2PRKACBSRGAP3ITGB8MAOAPIK3C2BXIAPPHKG2PCDH7INHBAMCAMLRP1LINGO2AFF3NPNTADAMTS1FOXC1ARID1ASLC4A2LARP1COL4A2
Genes (64): A2M ADAM23 ANK3 CADM4 CDH2 CHRM3 CHRNA1 CHRNA9 DAPK1 DLX5 DLX6 EDN3 EPHB3 FABP4 FHOD3 FKBP1B FRZB FXYD6 GABRR1 GALNT10 GAP43 GPM6B GRIA1 IGFBP2 IL17RD INHBA KCNMB4 KIF5C LGR5 LRRN3 MAP2 MBNL2 MEOX2 MEST MOXD1 NCALD NEFL NRP2 NRXN3 OGDH PCDH19 PCDH7 PHKG2 PI15 PPEF1 PROM1 PTN RAPGEF5 RARA RCAN2 RGS5 SCRG1 SEMA6D SHROOM2 SORCS1 SORCS2 SOX2 SPON1 ST8SIA4 SULF1 TFAP2B TNIK TOX3 VLDLR

Column: 11060_2009_Article_9919.nxml--Gene_I_D
Genes (57): ADAMTS1 AFF3 ALCAM ANTXR1 AP1S2 ARID1A CA12 CAMK2N1 CEBPZ CFH CHI3L1 CHRNA5 COL4A2 CYFIP2 EDN3 EMILIN1 FN1 FOXC1 FRZB GDF15 GNL3L GRIA4 HMGCS1 HSD11B1 IBSP INHBA ITGB8 LARP1 LINGO2 LMCD1 LRP1 MAOA MCAM MMP14 MOXD1 MRPL30 MRTO4 MYB MYCN NPNT PAWR PCDH7 PHKG2 PIK3C2B PLXNA4 PRKACB PROM1 RELA SCRG1 SDK2 SLC4A2 SLC7A8 SRGAP3 STON2 TDO2 TFPI XIAP
